Paper: PMC12182843
Gene lists read by software from the paper's tables and supplementary files (Rummagene). Names were converted to human gene symbols, whatever the organism studied; row order is not kept.

Column: BNEO_NEO-2024-000314-mmc1.xlsx-Patient_Mutations-Gene
Genes (21): BCOR, CBLC, CSF1R, DNMT3A, ETV6, EZH2, FBXW7, IDH2, IKZF1, KDM6A, KIT, KRAS, NOTCH1, NRAS, PTPN11, RUNX1, SRSF2, TET2, TP53, U2AF1, WT1

Column: BNEO_NEO-2024-000314-mmc2.xlsx-promoter_TSS-Entrez_ID
Genes (1160): A4GALT, ABCC3, ABLIM3, ACAA2, ACCS, ACHE, ACSL6, ACTA1, ACVR1B, ACVR1C, ADAM23, ADAMTS1, ADAMTS12, ADAMTS16, ADAMTS17, ADAMTS18, ADAMTSL5, ADCY1, ADCY5, ADGRD1, ADGRE3, ADGRG6, ADGRL2, ADGRL3, ADM2, ADRA2B, ADRA2C, AGAP1, AHRR, AIF1L, AK5, AKAP12, AKT3, ALCAM, ALDH1A2, ALDH1A3, ALDH3A2, ALDOB, ALKAL2, ALOX15B, ALPL, ALX4, AMER3, AMZ1, ANGPTL4, ANK1, ANK2, ANK3, ANKEF1, ANKRD18B, ANKRD9, ANKS6, ANO2, ANO3, ANPEP, APBA2, APC2, APCDD1, APOB, APOBEC3B, APP, AQP4, AREG, ARFGEF3, ARHGAP20, ARHGAP44, ARHGEF11, ARHGEF12, ARHGEF28, ARHGEF35, ARHGEF7, ARMC3, ARNT2, ARPIN, ARSB, ART5, ARVCF, ASAH2B, ASNS, ATP1B1, ATP2B2, ATP8A2, ATP9B, ATXN7L1, AXL, AZIN2, B3GALNT1, B3GAT1, B3GNT4, B3GNT5, BAALC, BAIAP2, BARHL1, BARX1, BASP1, BCL2L11, BCL2L2, BDNF, BEAN1, BEGAIN, BIVM-ERCC5, BLACAT1, BMAL1, BMP7, BMP8A, BMP8B, BMPER, BMPR1B, BNC1, BNIP3, BRSK2, BST2, C1QTNF12, C3orf80, C5orf63, CA2, CA7, CABP7, CACHD1, CACNA1D, CACNA2D3, CACNB2, CACNB4, CACNG2, CACNG4, CADM2, CALB1, CALB2, CALML4, CAMK2B, CAPN12, CARD10, CAST, CC2D2A, CCBE1, CCDC112, CCDC178, CCDC185, CCDC3, CCDC39, CCKBR, CCL4L2, CCNA1, CCNI2, CCR5, CD151, CD24, CD276, CD300A, CD34, CD47, CD79B, CD8B2, CDC14B, CDC42BPB, CDH3, CDIP1, CDK14, CDKL2, CDYL, CELF2, CELF6, CEND1, CEP170B, CFAP144, CFAP20DC, CFAP46, CFAP69, CGREF1, CHAD, CHCT1, CHDH, CHFR, CHGB, CHRDL2, CHRM3, CHST15, CHST3, CIMIP1, CLASP2, CLCA1, CLDN1, CLDN7, CLEC2L, CLEC4M, CLIP3, CLMB, CLPSL2, CNPY1, CNTFR, CNTN2, CNTN4, CNTNAP2, CNTNAP3, CNTNAP3C, COCH, COL11A2, COL15A1, COL16A1, COL18A1, COL1A2, COL22A1, COL25A1, COL2A1, COL4A4, COL9A3, COPS9, CORO2B, CPD, CPEB1, CPEB3, CPM, CPNE5, CPNE7, CRACDL, CREB5, CREG1, CRHR1, CRIM1, CRISPLD1, CRK, CRLF1, CRYBA2, CRYM, CSNK1G3, CSPG5, CSPP1, CTNNBIP1, CTSK, CTSL, CTSV, CTTN, CXADR, CXCL14, CYGB, CYP24A1, CYP27A1, CYP27B1, CYP2J2, CYP4F12, CYTH1, DAB2, DAB2IP, DBN1, DBNDD2, DBX1, DCBLD1, DCLK2, DDX25, DEFB115, DEFB4A, DENND2A, DENND2C, DENND2D, DENND4C, DGKI, DHCR7, DIRAS1, DIRAS2, DKK3, DLC1, DLGAP3, DLX1, DLX3, DLX4, DMBT1, DNAH6, DNAJA4, DNAJC12, DNAJC22, DNLZ, DPP10, DPP6, DPYSL2, DRD1, DRGX, DSG2, DSP, DST, DTNA, DTX1, DUOXA1, DUOXA2, DUSP15, DUSP22, DUSP23, DUSP4, DUSP5, DYNLT5, DYRK1A, ECHDC3, EDNRB, EFS, EGFL7, EGFLAM, EGR2, EHHADH, EIPR1, ELAVL3, ELMOD1, ELOVL2, EMILIN2, EML1, ENO3, ENPP1, ENPP5, ENTPD1, ENTPD3, ENTPD7, ENTREP2, EPB41L4A, EPGN, EPHA10, EPHA3, EPHB4, EPHX2, EPPK1, EPS8L2, ERFE, ERG, ERICH2, ERRFI1, ESPN, ESRRG, ESYT3, ETHE1, ETV1, ETV3L, ETV4, ETV5, EVA1C, EVC2, EYA3, FAM114A1, FAM120B, FAM131C, FAM149A, FAM163B, FAM174B, FAM184B, FAM217B, FAM241B, FAM53A, FAM81A, FAM89A, FANK1, FARP1, FAXC, FBLN1, FBLN5, FBP1, FBXL16, FBXL7, FCHO2, FCRLB, FERMT1, FEV, FEZ1, FGD4, FGF11, FGF19, FGF22, FGFRL1, FHOD3, FIBCD1, FILIP1, FILIP1L, FKBP1B, FLNC, FMN1, FNDC1, FNDC10, FNDC5, FOXA1, FOXE1, FOXP1, FOXP2, FRMD5, FSD1, FST, FSTL3, FSTL5, FTCDNL1, FUT1, FZD10, FZD4, FZD7, GABRB2, GABRD, GALNT12, GALNT2, GALNT9, GATA4, GATM, GBX1, GCGR, GCHFR, GCM2, GDF7, GFI1B, GFPT2, GFRA1, GFRA2, GHR, GIPC3, GJA1, GJA3, GJB6, GLB1L2, GLCCI1, GLDC, GLIPR1L2, GNA14, GNAI1, GNAO1, GNG4, GOLM1, GPR12, GPR156, GPR176, GPR27, GPR85, GPRC5B, GPRC5C, GPRIN2, GPT2, GRAMD1C, GRB10, GREB1L, GRIK4, GRIN1, GRIN2A, GRIN2C, GRM3, GRM8, GSAP, GSC, GSN, GUCY1A2, H2AC14, HACD4, HAND2, HBA1, HCK, HDHD5, HES2, HES4, HES6, HEYL, HIF3A, HLA-DMB, HLX, HMCN1, HMX3, HNF4G, HOATZ, HOMER2, HOPX, HOXA10, HOXA13, HOXB13, HOXB4, HOXB7, HOXB8, HOXC6, HPCA, HPCAL4, HRH1, HSD11B2, HSPA12B, HSPB8, HSPG2, HTATIP2, HTRA1, HYDIN, ICAM5, IGF2, IGF2BP1, IGFBP3, IGLL1, IL10RA, IL26, ILRUN, IMPA2, INSRR, IQANK1, IQSEC1, IRAG2, IRAK3, IRF2, IRF8, IRX1, ISM1, ISM2, ITGA11, ITIH5, IZUMO1, JAKMIP1, JPH2, JPH3, JRK, KAZN, KCNAB1, KCNB2, KCNC2, KCND2, KCND3, KCNG1, KCNIP3, KCNIP4, KCNJ5, KCNK10, KCNK13, KCNK4, KCNK9, KCNMA1, KCNMB3, KCNMB4, KCNN1, KCNN2, KCNN3, KCNQ3, KCNQ5, KCNT1, KCNT2, KCTD15, KIAA1549L, KIF11, KIF13A, KIF17, KIF19, KITLG, KL, KLF14, KLHL8, KLK15, KRT18, KRT77, KRT86, KSR2, LAG3, LAMA5, LAMB1, LAMP3, LAPTM4B, LARGE1, LARP6, LBHD2, LGI2, LHX1, LHX3, LHX6, LHX9, LIFR, LIMS2, LIN54, LINGO2, LINGO3, LIPG, LMBRD1, LMO7, LMX1B, LOX, LPAR1, LPAR3, LRFN5, LRIF1, LRP2, LRRC24, LRRC4, LRRC43, LRRC56, LRRC7, LRRC71, LRRC8E, LRRIQ1, LSR, LTB, LTBP4, LZTFL1, MAD2L2, MAGI1, MAP1LC3A, MAP2K3, MAP2K6, MAP7, MAPK12, MAPK4, MAPK8IP2, MAPKBP1, MARCHF3, MARCKS, MARK1, MBP, MCOLN3, MECOM, MEF2C, MEGF10, MEIS1, MEIS2, MEST, METRNL, METTL2A, MGAT4D, MICU3, MINAR1, MLF2, MME, MMP23B, MMP25, MNX1, MPZL2, MRAS, MRPL41, MRPS27, MSI1, MSI2, MSRA, MT1A, MT1H, MT3, MTCL1, MTERF2, MTUS2, MUC3A, MYL4, MYO15A, MYO1C, MYO1D, MYO6, MYO7A, MYOCD, MYOM2, MYRF, MYZAP, NAV2, NBEA, NBEAL1, NBEAL2, NBPF12, NCALD, NCAM2, NDRG4, NEDD4L, NEFL, NEK6, NELL2, NEUROG2, NFATC1, NFIB, NFXL1, NGFR, NICOL1, NIPAL1, NIPAL4, NKAIN2, NKAIN3, NKX2-4, NKX3-2, NLRC3, NMRAL1, NMU, NMUR2, NOC2L, NOS2, NPAS1, NPAS3, NPFFR1, NPLOC4, NPTX1, NPY4R, NR1H2, NR2F2, NR5A2, NRG2, NRN1, NRP1, NRP2, NRXN3, NSG2, NSMF, NT5C2, NTF3, NTM, NTMT1, NTRK2, NUAK1, NUDT17, NUP35, NXPH4, OAT, OBI1, OCA2, OCLN, OLFM2, OLFM3, OLIG2, OPCML, OR3A2, OR51A4, OR5AU1, OSBP2, OSR2, OTOP2, OTUB2, OXR1, P2RY2, P3H4, P4HA2, PACSIN1, PADI2, PAM, PAQR5, PAQR9, PATJ, PAX2, PAX9, PBX1, PC, PCDH10, PCDHB14, PCDHB15, PCDHGA2, PCDHGC4, PCOLCE2, PCP4L1, PDE10A, PDE1B, PDE4A, PDE5A, PDGFRA, PDLIM1, PEAK3, PGBD5, PGCKA1, PGF, PGM5, PHACTR3, PHC2, PHF24, PHLDA2, PID1, PIEZO2, PIK3C2G, PIP5KL1, PLAAT1, PLAAT5, PLAC9, PLAGL1, PLCB1, PLCB4, PLCH2, PLD5, PLEKHA2, PLEKHG4, PLEKHG4B, PLEKHG5, PLK5, PLPP4, PLPPR5, PLSCR4, PLXDC2, PLXNA4, PMEPA1, PMM1, PMP22, PNMA8A, PODXL2, POLR3C, POMC, POPDC1, POU3F2, POU5F1, PPAN-P2RY11, PPARG, PPARGC1A, PPCDC, PPFIA2, PPFIA3, PPFIBP2, PPM1N, PPP1R13B, PPP1R14C, PPP1R3B, PPP1R3C, PPP2R2C, PRAC2, PRDM5, PRDM8, PRELID3A, PREX2, PRKAA2, PRKAG2, PRKAR2A, PRKCD, PRKG2, PRODH, PROP1, PRR16, PRR36, PRSS22, PRUNE2, PSD3, PSG6, PSG8, PSMG4, PTBP2, PTGFRN, PTGS1, PTH1R, PTH2, PTHLH, PTK2, PTP4A3, PTPN14, PTPN18, PTPN3, PTPN5, PTPRB, PTPRCAP, PTPRK, PYCR1, QRFPR, RAB11FIP5, RAB36, RAB39A, RAB3C, RABGAP1L, RAG2, RAI14, RALYL, RAMP1, RAN, RANBP2, RANBP3L, RAP1GAP, RAPGEF4, RARB, RASA4, RASAL1, RASEF, RASGEF1A, RASL11B, RBFOX1, RBFOX2, RBM20, RBM38, RBMS3, RBP1, RBP4, RBP7, RBPMS, RCAN1, RCAN2, RCBTB2, REC8, REM1, RET, RGS6, RHBDD1, RHBDL1, RHBG, RHOD, RIMKLB, RIPK2, RMDN2, RND3, RNF135, RNF157, RNF207, RNF208, RNF212B, RNH1, RNLS, ROBO2, ROR2, RPS6KA2, RPS6KL1, RSRC1, RUNX1T1, RUNX2, RUSC1, RXFP4, S1PR3, S1PR5, SACK1F, SALL3, SAMD15, SAMD5, SCARA3, SCML4, SCN3B, SCOC, SCRT1, SCT, SCUBE2, SDK1, SEC14L3, SEC14L5, SEMA3A, SEMA3C, SEMA5A, SEMA6D, SEPTIN1, SERPINB6, SETDB1, SGIP1, SGK1, SH2D3A, SH2D5, SH3BP4, SH3RF3, SHANK3, SHISA4, SHKBP1, SHTN1, SIM1, SIX2, SIX6, SKAP1, SLC13A5, SLC15A3, SLC16A12, SLC18A3, SLC1A1, SLC1A2, SLC1A6, SLC24A3, SLC25A25, SLC25A27, SLC26A8, SLC30A2, SLC30A3, SLC35D3, SLC35D4, SLC35F2, SLC35G1, SLC37A2, SLC39A8, SLC45A1, SLC4A11, SLC4A3, SLC4A8, SLC60A1, SLC6A15, SLC6A20, SLC6A4, SLC6A7, SLC7A2, SLC9A2, SLCO3A1, SMAD3, SMC1B, SMIM39, SNCAIP, SNCB, SNED1, SNTB1, SNX20, SNX25, SNX7, SNX9, SORBS3, SOSTDC1, SOX2, SOX21, SP5, SPAG6, SPATA13, SPHK1, SPINK9, SPIRE2, SPOCD1, SPRED1, SPTBN4, SPTSSB, SRP9, SRXN1, ST8SIA1, STARD6, STEAP1, STEAP1B, STEAP2, STEAP3, STK32B, STK32C, STK38, STMN1, STMP1, STOM, STON2, STX12, STX19, STXBP2, STXBP6, SULF2, SUOX, SV2B, SVEP1, SYCP2L, SYNDIG1L, SYNJ2, SYNPO2, SYT1, TAFA2, TAFA5, TAGAP, TAGLN3, TBX1, TBX15, TC2N, TCF4, TEAD4, TEC, TEKT1, TEKTL1, TENT5B, TERT, TET2, TFAP2A, TFDP2, TGFBR2, THBS1, THBS4, THSD7B, TIMP3, TINAGL1, TIPE3, TLCD2, TLK1, TMA16, TMC7, TMCC1, TMDD1, TMEFF2, TMEM106B, TMEM121B, TMEM130, TMEM132E, TMEM140, TMEM176A, TMEM178B, TMEM196, TMEM200A, TMEM200B, TMEM235, TMEM238, TMEM45A, TMEM51, TMEM52, TMEM54, TMEM64, TMEM67, TMEM98, TMIE, TMOD1, TMPRSS2, TMTC2, TNC, TNFRSF11A, TNFRSF19, TNS3, TOMM20L, TOX2, TPBG, TPD52L1, TPPP, TRIM36, TRIOBP, TRMT9B, TRPC7, TRPM3, TRPM6, TSC22D2, TSPAN11, TSPAN4, TSPAN9, TSPEAR, TTBK1, TTC29, TUBB3, TUBB6, TUNAR, TWIST1, TYMP, U2AF1, UNC5A, UNC5C, UPF3A, USP2, UXS1, VASH1, VAV2, VEGFC, VGLL2, VIPR1, VLDLR, VMO1, VSTM2B, VSTM4, VSX1, VWA1, VWA5B1, WBP2NL, WDR17, WDR35, WDR86, WFDC10A, WHRN, WIF1, WNK2, WNT10A, WNT11, WNT2B, WNT3, WNT6, WNT7A, WNT7B, WSCD1, WWC1, YAP1, ZBTB6, ZBTB7B, ZBTB7C, ZBTB8B, ZCCHC14, ZDHHC1, ZDHHC13, ZDHHC14, ZDHHC22, ZDHHC4, ZEB2, ZFP37, ZFPM2, ZFYVE28, ZIC4, ZNF236, ZNF296, ZNF311, ZNF35, ZNF365, ZNF385B, ZNF385D, ZNF423, ZNF48, ZNF501, ZNF502, ZNF536, ZNF577, ZNF580, ZNF608, ZNF653, ZNF660, ZNF697, ZNF804A, ZNF804B, ZNF827, ZNF830, ZNF879, ZSWIM6

Column: BNEO_NEO-2024-000314-mmc2.xlsx-promoter_TSS-Gene_Name
Genes (1161): A4GALT, ABCC3, ABLIM3, ACAA2, ACCS, ACHE, ACSL6, ACTA1, ACVR1B, ACVR1C, ADAM23, ADAMTS1, ADAMTS12, ADAMTS16, ADAMTS17, ADAMTS18, ADAMTSL5, ADCY1, ADCY5, ADGRD1, ADGRE3, ADGRG6, ADGRL2, ADGRL3, ADM2, ADRA2B, ADRA2C, AGAP1, AHRR, AIF1L, AK5, AKAP12, AKT3, ALCAM, ALDH1A2, ALDH1A3, ALDH3A2, ALDOB, ALKAL2, ALOX15B, ALPL, ALX4, AMER3, AMZ1, ANGPTL4, ANK1, ANK2, ANK3, ANKEF1, ANKRD18B, ANKRD9, ANKS6, ANO2, ANO3, ANPEP, APBA2, APC2, APCDD1, APOB, APOBEC3B, APP, AQP4, AREG, ARFGEF3, ARHGAP20, ARHGAP44, ARHGEF11, ARHGEF12, ARHGEF28, ARHGEF35, ARHGEF7, ARMC3, ARNT2, ARPIN, ARSB, ART5, ARVCF, ASAH2B, ASNS, ATP1B1, ATP2B2, ATP8A2, ATP9B, ATXN7L1, AXL, AZIN2, B3GALNT1, B3GAT1, B3GNT4, B3GNT5, BAALC, BAIAP2, BARHL1, BARX1, BASP1, BCL2L11, BCL2L2, BDNF, BEAN1, BEGAIN, BIVM-ERCC5, BLACAT1, BMAL1, BMP7, BMP8A, BMP8B, BMPER, BMPR1B, BNC1, BNIP3, BRSK2, BST2, C1QTNF12, C3orf80, C5orf63, CA2, CA7, CABP7, CACHD1, CACNA1D, CACNA2D3, CACNB2, CACNB4, CACNG2, CACNG4, CADM2, CALB1, CALB2, CALML4, CAMK2B, CAPN12, CARD10, CAST, CC2D2A, CCBE1, CCDC112, CCDC178, CCDC185, CCDC3, CCDC39, CCKBR, CCL4L2, CCNA1, CCNI2, CCR5, CD151, CD24, CD276, CD300A, CD34, CD47, CD79B, CD8B2, CDC14B, CDC42BPB, CDH3, CDIP1, CDK14, CDKL2, CDYL, CELF2, CELF6, CEND1, CEP170B, CFAP144, CFAP20DC, CFAP46, CFAP69, CGREF1, CHAD, CHCT1, CHDH, CHFR, CHGB, CHRDL2, CHRM3, CHST15, CHST3, CIMIP1, CLASP2, CLCA1, CLDN1, CLDN7, CLEC2L, CLEC4M, CLIP3, CLMB, CLPSL2, CNPY1, CNTFR, CNTN2, CNTN4, CNTNAP2, CNTNAP3, CNTNAP3C, COCH, COL11A2, COL15A1, COL16A1, COL18A1, COL1A2, COL22A1, COL25A1, COL2A1, COL4A4, COL9A3, COPS9, CORO2B, CPD, CPEB1, CPEB3, CPM, CPNE5, CPNE7, CRACDL, CREB5, CREG1, CRHR1, CRIM1, CRISPLD1, CRK, CRLF1, CRYBA2, CRYM, CSNK1G3, CSPG5, CSPP1, CTNNBIP1, CTSK, CTSL, CTSV, CTTN, CXADR, CXCL14, CYGB, CYP24A1, CYP27A1, CYP27B1, CYP2J2, CYP4F12, CYTH1, DAB2, DAB2IP, DBN1, DBNDD2, DBX1, DCBLD1, DCLK2, DDX25, DEFB115, DEFB4A, DENND2A, DENND2C, DENND2D, DENND4C, DGKI, DHCR7, DIRAS1, DIRAS2, DKK3, DLC1, DLGAP3, DLX1, DLX3, DLX4, DMBT1, DNAH6, DNAJA4, DNAJC12, DNAJC22, DNLZ, DPP10, DPP6, DPYSL2, DRD1, DRGX, DSG2, DSP, DST, DTNA, DTX1, DUOXA1, DUOXA2, DUSP15, DUSP22, DUSP23, DUSP4, DUSP5, DYNLT5, DYRK1A, ECHDC3, EDNRB, EFS, EGFL7, EGFLAM, EGR2, EHHADH, EIPR1, ELAVL3, ELMOD1, ELOVL2, EMILIN2, EML1, ENO3, ENPP1, ENPP5, ENTPD1, ENTPD3, ENTPD7, ENTREP2, EPB41L4A, EPGN, EPHA10, EPHA3, EPHB4, EPHX2, EPPK1, EPS8L2, ERFE, ERG, ERICH2, ERRFI1, ESPN, ESRRG, ESYT3, ETHE1, ETV1, ETV3L, ETV4, ETV5, EVA1C, EVC2, EYA3, FAM114A1, FAM120B, FAM131C, FAM149A, FAM163B, FAM174B, FAM184B, FAM217B, FAM241B, FAM53A, FAM81A, FAM89A, FANK1, FARP1, FAXC, FBLN1, FBLN5, FBP1, FBXL16, FBXL7, FCHO2, FCRLB, FERMT1, FEV, FEZ1, FGD4, FGF11, FGF19, FGF22, FGFRL1, FHOD3, FIBCD1, FILIP1, FILIP1L, FKBP1B, FLNC, FMN1, FNDC1, FNDC10, FNDC5, FOXA1, FOXE1, FOXP1, FOXP2, FRMD5, FSD1, FST, FSTL3, FSTL5, FTCDNL1, FUT1, FZD10, FZD4, FZD7, GABRB2, GABRD, GALNT12, GALNT2, GALNT9, GATA4, GATM, GBX1, GCGR, GCHFR, GCM2, GDF7, GFI1B, GFPT2, GFRA1, GFRA2, GHR, GIPC3, GJA1, GJA3, GJB6, GLB1L2, GLCCI1, GLDC, GLIPR1L2, GNA14, GNAI1, GNAO1, GNG4, GOLM1, GPR12, GPR156, GPR176, GPR27, GPR85, GPRC5B, GPRC5C, GPRIN2, GPT2, GRAMD1C, GRB10, GREB1L, GRIK4, GRIN1, GRIN2A, GRIN2C, GRM3, GRM8, GSAP, GSC, GSN, GUCY1A2, H2AC14, HACD4, HAND2, HBA1, HCK, HDHD5, HES2, HES4, HES6, HEYL, HIF3A, HLA-DMB, HLX, HMCN1, HMX3, HNF4G, HOATZ, HOMER2, HOPX, HOXA10, HOXA13, HOXB13, HOXB4, HOXB7, HOXB8, HOXC6, HPCA, HPCAL4, HRH1, HSD11B2, HSPA12B, HSPB8, HSPG2, HTATIP2, HTRA1, HYDIN, ICAM5, IGF2, IGF2BP1, IGFBP3, IGLL1, IL10RA, IL26, ILRUN, IMPA2, INSRR, IQANK1, IQSEC1, IRAG2, IRAK3, IRF2, IRF8, IRX1, ISM1, ISM2, ITGA11, ITIH5, IZUMO1, JAKMIP1, JPH2, JPH3, JRK, KAZN, KCNAB1, KCNB2, KCNC2, KCND2, KCND3, KCNG1, KCNIP3, KCNIP4, KCNJ5, KCNK10, KCNK13, KCNK4, KCNK9, KCNMA1, KCNMB3, KCNMB4, KCNN1, KCNN2, KCNN3, KCNQ3, KCNQ5, KCNT1, KCNT2, KCTD15, KIAA1549L, KIF11, KIF13A, KIF17, KIF19, KITLG, KL, KLF14, KLHL8, KLK15, KRT18, KRT77, KRT86, KSR2, LAG3, LAMA5, LAMB1, LAMP3, LAPTM4B, LARGE1, LARP6, LBHD2, LGI2, LHX1, LHX3, LHX6, LHX9, LIFR, LIMS2, LIN54, LINGO2, LINGO3, LIPG, LMBRD1, LMO7, LMX1B, LOX, LPAR1, LPAR3, LRFN5, LRIF1, LRP2, LRRC24, LRRC4, LRRC43, LRRC56, LRRC7, LRRC71, LRRC8E, LRRIQ1, LSR, LTB, LTBP4, LZTFL1, MAD2L2, MAGI1, MAP1LC3A, MAP2K3, MAP2K6, MAP7, MAPK12, MAPK4, MAPK8IP2, MAPKBP1, MARCHF3, MARCKS, MARK1, MBP, MCOLN3, MECOM, MEF2C, MEGF10, MEIS1, MEIS2, MEST, METRNL, METTL2A, MGAT4D, MICU3, MINAR1, MLF2, MME, MMP23B, MMP25, MNX1, MPZL2, MRAS, MRPL41, MRPS27, MSI1, MSI2, MSRA, MT1A, MT1H, MT3, MTCL1, MTERF2, MTUS2, MUC3A, MYL4, MYO15A, MYO1C, MYO1D, MYO6, MYO7A, MYOCD, MYOM2, MYRF, MYZAP, NAV2, NBEA, NBEAL1, NBEAL2, NBL1, NBPF12, NCALD, NCAM2, NDRG4, NEDD4L, NEFL, NEK6, NELL2, NEUROG2, NFATC1, NFIB, NFXL1, NGFR, NICOL1, NIPAL1, NIPAL4, NKAIN2, NKAIN3, NKX2-4, NKX3-2, NLRC3, NMRAL1, NMU, NMUR2, NOC2L, NOS2, NPAS1, NPAS3, NPFFR1, NPLOC4, NPTX1, NPY4R, NR1H2, NR2F2, NR5A2, NRG2, NRN1, NRP1, NRP2, NRXN3, NSG2, NSMF, NT5C2, NTF3, NTM, NTMT1, NTRK2, NUAK1, NUDT17, NUP35, NXPH4, OAT, OBI1, OCA2, OCLN, OLFM2, OLFM3, OLIG2, OPCML, OR3A2, OR51A4, OR5AU1, OSBP2, OSR2, OTOP2, OTUB2, OXR1, P2RY2, P3H4, P4HA2, PACSIN1, PADI2, PAM, PAQR5, PAQR9, PATJ, PAX2, PAX9, PBX1, PC, PCDH10, PCDHB14, PCDHB15, PCDHGA2, PCDHGC4, PCOLCE2, PCP4L1, PDE10A, PDE1B, PDE4A, PDE5A, PDGFRA, PDLIM1, PEAK3, PGBD5, PGCKA1, PGF, PGM5, PHACTR3, PHC2, PHF24, PHLDA2, PID1, PIEZO2, PIK3C2G, PIP5KL1, PLAAT1, PLAAT5, PLAC9, PLAGL1, PLCB1, PLCB4, PLCH2, PLD5, PLEKHA2, PLEKHG4, PLEKHG4B, PLEKHG5, PLK5, PLPP4, PLPPR5, PLSCR4, PLXDC2, PLXNA4, PMEPA1, PMM1, PMP22, PNMA8A, PODXL2, POLR3C, POMC, POPDC1, POU3F2, POU5F1, PPAN-P2RY11, PPARG, PPARGC1A, PPCDC, PPFIA2, PPFIA3, PPFIBP2, PPM1N, PPP1R13B, PPP1R14C, PPP1R3B, PPP1R3C, PPP2R2C, PRAC2, PRDM5, PRDM8, PRELID3A, PREX2, PRKAA2, PRKAG2, PRKAR2A, PRKCD, PRKG2, PRODH, PROP1, PRR16, PRR36, PRSS22, PRUNE2, PSD3, PSG6, PSG8, PSMG4, PTBP2, PTGFRN, PTGS1, PTH1R, PTH2, PTHLH, PTK2, PTP4A3, PTPN14, PTPN18, PTPN3, PTPN5, PTPRB, PTPRCAP, PTPRK, PYCR1, QRFPR, RAB11FIP5, RAB36, RAB39A, RAB3C, RABGAP1L, RAG2, RAI14, RALYL, RAMP1, RAN, RANBP2, RANBP3L, RAP1GAP, RAPGEF4, RARB, RASA4, RASAL1, RASEF, RASGEF1A, RASL11B, RBFOX1, RBFOX2, RBM20, RBM38, RBMS3, RBP1, RBP4, RBP7, RBPMS, RCAN1, RCAN2, RCBTB2, REC8, REM1, RET, RGS6, RHBDD1, RHBDL1, RHBG, RHOD, RIMKLB, RIPK2, RMDN2, RND3, RNF135, RNF157, RNF207, RNF208, RNF212B, RNH1, RNLS, ROBO2, ROR2, RPS6KA2, RPS6KL1, RSRC1, RUNX1T1, RUNX2, RUSC1, RXFP4, S1PR3, S1PR5, SACK1F, SALL3, SAMD15, SAMD5, SCARA3, SCML4, SCN3B, SCOC, SCRT1, SCT, SCUBE2, SDK1, SEC14L3, SEC14L5, SEMA3A, SEMA3C, SEMA5A, SEMA6D, SEPTIN1, SERPINB6, SETDB1, SGIP1, SGK1, SH2D3A, SH2D5, SH3BP4, SH3RF3, SHANK3, SHISA4, SHKBP1, SHTN1, SIM1, SIX2, SIX6, SKAP1, SLC13A5, SLC15A3, SLC16A12, SLC18A3, SLC1A1, SLC1A2, SLC1A6, SLC24A3, SLC25A25, SLC25A27, SLC26A8, SLC30A2, SLC30A3, SLC35D3, SLC35D4, SLC35F2, SLC35G1, SLC37A2, SLC39A8, SLC45A1, SLC4A11, SLC4A3, SLC4A8, SLC60A1, SLC6A15, SLC6A20, SLC6A4, SLC6A7, SLC7A2, SLC9A2, SLCO3A1, SMAD3, SMC1B, SMIM39, SNCAIP, SNCB, SNED1, SNTB1, SNX20, SNX25, SNX7, SNX9, SORBS3, SOSTDC1, SOX2, SOX21, SP5, SPAG6, SPATA13, SPHK1, SPINK9, SPIRE2, SPOCD1, SPRED1, SPTBN4, SPTSSB, SRP9, SRXN1, ST8SIA1, STARD6, STEAP1, STEAP1B, STEAP2, STEAP3, STK32B, STK32C, STK38, STMN1, STMP1, STOM, STON2, STX12, STX19, STXBP2, STXBP6, SULF2, SUOX, SV2B, SVEP1, SYCP2L, SYNDIG1L, SYNJ2, SYNPO2, SYT1, TAFA2, TAFA5, TAGAP, TAGLN3, TBX1, TBX15, TC2N, TCF4, TEAD4, TEC, TEKT1, TEKTL1, TENT5B, TERT, TET2, TFAP2A, TFDP2, TGFBR2, THBS1, THBS4, THSD7B, TIMP3, TINAGL1, TIPE3, TLCD2, TLK1, TMA16, TMC7, TMCC1, TMDD1, TMEFF2, TMEM106B, TMEM121B, TMEM130, TMEM132E, TMEM140, TMEM176A, TMEM178B, TMEM196, TMEM200A, TMEM200B, TMEM235, TMEM238, TMEM45A, TMEM51, TMEM52, TMEM54, TMEM64, TMEM67, TMEM98, TMIE, TMOD1, TMPRSS2, TMTC2, TNC, TNFRSF11A, TNFRSF19, TNS3, TOMM20L, TOX2, TPBG, TPD52L1, TPPP, TRIM36, TRIOBP, TRMT9B, TRPC7, TRPM3, TRPM6, TSC22D2, TSPAN11, TSPAN4, TSPAN9, TSPEAR, TTBK1, TTC29, TUBB3, TUBB6, TUNAR, TWIST1, TYMP, U2AF1, UNC5A, UNC5C, UPF3A, USP2, UXS1, VASH1, VAV2, VEGFC, VGLL2, VIPR1, VLDLR, VMO1, VSTM2B, VSTM4, VSX1, VWA1, VWA5B1, WBP2NL, WDR17, WDR35, WDR86, WFDC10A, WHRN, WIF1, WNK2, WNT10A, WNT11, WNT2B, WNT3, WNT6, WNT7A, WNT7B, WSCD1, WWC1, YAP1, ZBTB6, ZBTB7B, ZBTB7C, ZBTB8B, ZCCHC14, ZDHHC1, ZDHHC13, ZDHHC14, ZDHHC22, ZDHHC4, ZEB2, ZFP37, ZFPM2, ZFYVE28, ZIC4, ZNF236, ZNF296, ZNF311, ZNF35, ZNF365, ZNF385B, ZNF385D, ZNF423, ZNF48, ZNF501, ZNF502, ZNF536, ZNF577, ZNF580, ZNF608, ZNF653, ZNF660, ZNF697, ZNF804A, ZNF804B, ZNF827, ZNF830, ZNF879, ZSWIM6
